Paper: PMC9638041
Source: Rummagene, which extracts columns of genes from supplementary tables. Genes are given as human symbols even where the study used another organism, and not in the table's order.

Column: fonc-12-983585.nxml--Gene
Caption: ERG, JAK1, EGFR, MUC4, MYH11, PKP2, ARHGAP29, CCND1, and SAMD9 genes were detected ( **Table 1**)  Summary of the results for the targeted NGS screeningRHOATET2IDH2ERGJAK1EGFRMUC4MYH11PKP2ARHGAP29CCND1SAMD9
Genes (12): IDH2, ERG, SAMD9, EGFR, JAK1, CCND1, PKP2, MUC4, TET2, RHOA, ARHGAP29, MYH11
